Paper: PMC4666223
Gene lists read by software from the paper's tables and supplementary files (Rummagene). Names were converted to human gene symbols, whatever the organism studied; row order is not kept.

Column: 13072_2015_45_MOESM4_ESM.xlsx-Sheet1-Nearest_Gene
Genes (310): AAK1 ABCB11 ABCC12 ABLIM2 ADGRD1 ADIPOQ AHNAK2 AIPL1 ANKRD44 ANO1 ARFGAP1 ARHGAP45 ARHGEF10L ARHGEF16 ASAP2 ASPSCR1 ATF7IP2 ATG16L2 ATM BARHL2 BFSP2 BSX CACNA2D3 CALR CAMK2N2 CASP8 CBFA2T3 CBR4 CBY1 CCDC102A CCDC116 CCND3 CCR10 CDC42BPB CDH4 CHSY1 CLIP2 CLPTM1L CNN3 CNTNAP1 COL6A1 COL6A2 CORO7 CORO7-PAM16 CPT1A CPT1C CREM CRYBA2 CSGALNACT1 CSK CTBP2 DACT2 DHRS9 DMRT2 DNAJB12 DPP6 E2F1 EBF2 EBLN2 ECE2 EDEM2 EEF1B2 EIF2B5 EMC1 EMC8 ENDOU ENTREP2 EPCAM EVX1 EXD3 FAM222B FAT1 FBRSL1 FBXO31 FCAMR FERMT3 FEV FEZF1 FGF3 FIP1L1 FLOT1 FNDC10 FNDC3B FOXK1 FOXQ1 FRMD1 FUT7 FXYD2 FXYD6-FXYD2 FZD10 GABRA5 GABRB3 GAD1 GBX2 GDF7 GHDC GINS1 GOLGA3 GORASP1 GP1BA GPR35 GRAMD2A GRAMD4 GREB1 GZMH HBG2 HNF1B HOOK2 HOXA11 HOXA3 HOXA9 HOXD3 HS3ST3B1 HSBP1L1 HSD17B12 HTRA3 IFFO2 IFT88 IKZF1 INA INPP5A IRX1 ITGA5 ITGB1BP1 KIAA1671 KIDINS220 KIF1A KLF6 KRT80 LACTB2 LAMB3 LARP4B LCP1 LDLRAP1 LFNG LHX1 LHX3 LHX8 LIMK2 LMCD1 LMO3 LPCAT1 LRP5 LY9 LYPD3 MAJIN MAP3K5 MAP3K9 MAP4 MARCHF1 METTL9 MGA MGST1 MMP26 MOB3A MORF4L1 MORN1 MSX1 MTERF4 MYL10 MYO10 NABP2 NADSYN1 NALCN NAV1 NCOR2 NFATC3 NFKB2 NHLH2 NKX3-2 NLRP12 NPAT NR2F6 NUP160 OAS2 OAT OCEL1 ONECUT1 OR51S1 OR51T1 OR52H1 OSBPL5 OSR2 OTP PALLD PAX2 PAX6 PAX7 PCBP3 PCDH17 PCDHA1 PCDHA2 PCDHA3 PCDHA4 PCDHA5 PCDHA6 PCDHB10 PCDHB16 PCDHB9 PCNT PDGFA PDGFRB PDP2 PEX14 PITX1 PITX2 PLCH2 PLD5 PLEKHG6 PLOD3 PNKD POP4 POU3F3 PPARD PPP4R2 PRAG1 PRDM13 PRDM16 PRKAR1B PRR20B PRRX2 PRSS51 PRSS55 PTPRC RAB42 RASA3 RBFOX3 RCC1 RCN1 RGS17 RINL RND3 RNPEPL1 ROBO2 RTBDN S100A2 S100A3 S100A4 SALL1 SATB2 SDC3 SEMA4D SFSWAP SH2B3 SH3BP4 SH3RF3 SIX1 SLC14A2 SLC39A5 SLC45A4 SLC7A7 SLC9A3 SLC9D1 SLCO4A1 SMARCC1 SMOC2 SMURF1 SNED1 SOX17 SPARC SPEM2 STEAP3 STIP1 STK32C STRADA SUOX SYNE3 SYNJ2 TACC3 TAF12 TAF4 TAPBPL TAS1R3 TATDN2 TBC1D22A TBPL1 TBX15 TBX18 TBX5 TCN1 TFAP2A TIAM2 TLE1 TMEM108 TMEM229B TMEM45B TNN TPD52L2 TPM3 TRIM65 TXNL4A UNCX URI1 USP20 VAMP1 VANGL2 WDR20 WDR48 XKR9 ZC3H11D ZC3H12A ZCCHC24 ZFP64 ZHX3 ZIC1 ZNF438 ZNF609 ZNF667 ZNF709 ZYX
